Paper: PMC11242293
Gene lists read by software from the paper's tables and supplementary files (Rummagene). Names were converted to human gene symbols, whatever the organism studied; row order is not kept.

Column: ijms-25-07351.nxml-Table_4-Gene_Symbol
Genes (15): NEXN, RPLP1, HNRNPDL, CDC42SE1, CUTA, ITGB3, EIF3M, NAP1L1, C1QBP, GP1BB, CAVIN2, TSR2, LSM5, ACTG1, SEC61G
